Paper: PMC11213467
Source: Rummagene, which extracts columns of genes from supplementary tables. Genes are given as human symbols even where the study used another organism, and not in the table's order.

Column: jci-134-165836-s095.xlsx-Global_2298_proteins-Unnamed_6
Genes (1171): A1BG, AACS, AADAT, AASS, ABCA3, ABCB6, ABCB7, ABCB8, ABCB9, ABCC3, ABCD2, ABCD3, ABCE1, ABCG2, ABI1, ACAA1, ACAD8, ACAD9, ACADL, ACADM, ACADS, ACAT1, ACE, ACE2, ACLY, ACMSD, ACOT1, ACOT2, ACOT4, ACOT7, ACOT8, ACOT9, ACOX1, ACOX2, ACOX3, ACSF2, ACSF3, ACSL1, ACSM1, ACSM3, ACSM5, ACSS2, ACTA1, ACTB, ACTC1, ACTG1, ACTN1, ACTN4, ACY1, ACY3, ACYP1, ACYP2, ADA, ADD1, ADH1A, ADH5, ADHFE1, ADK, ADPRH, AFG1L, AFMID, AGPS, AGRN, AGXT2, AHCY, AHRR, AHSA1, AHSG, AIF1L, AIFM1, AIMP1, AIMP2, ALDH2, ALDH5A1, ALDOA, ALDOB, ALG2, AMACR, AMBP, AMT, ANAPC5, ANK1, ANK3, ANXA1, ANXA11, ANXA13, ANXA2, ANXA3, ANXA4, ANXA5, ANXA6, ANXA7, AP1B1, AP1G1, AP1M1, AP1S1, AP2A1, AP2A2, AP2B1, AP2M1, AP2S1, AP3B1, AP5Z1, APEH, APEX1, API5, APMAP, APOA1, APOA2, APOA4, APOC1, APOC3, APOE, APOH, APOO, AQP1, ARCN1, ARF1, ARF4, ARF5, ARF6, ARL1, ARL3, ARL6IP5, ARL8A, ARL8B, ARMC1, ARPC2, ARPC3, ARPC4, ARPC5, ARSB, AS3MT, ASAH1, ASPA, ASPG, ASPH, ATAD1, ATG4B, ATOX1, ATP5F1E, ATP5ME, ATP5MG, ATP5MK, ATP5PD, ATP5PF, ATP5PO, ATP6V0C, ATP6V1D, ATP6V1F, AZGP1, BANF1, BAX, BCAM, BCAP31, BCAT1, BCAT2, BCR, BDH1, BDH2, BHMT, BHMT2, BIN2, BIRC6, BLMH, BLVRB, BOLA2, BPHL, BPNT1, BSND, BSPRY, BTD, BTF3, BZW1, C1QBP, C6orf58, CAB39, CADM4, CALB1, CALM3, CALR, CALU, CAMP, CAND1, CAP1, CAPG, CAPZB, CAV3, CBR1, CBR4, CBS, CBX3, CCAR1, CCN6, CCT6A, CD151, CD36, CD46, CD47, CD81, CD82, CD9, CDC37, CDC40, CDC42, CDC42BPB, CDC42BPG, CDHR2, CDHR5, CDIPT, CDK6, CENPV, CERS6, CFB, CGNL1, CHD4, CHDH, CHMP6, CHP1, CHPT1, CHST3, CIRBP, CISD1, CISD2, CKAP5, CLIC1, CLIC4, CLIC5, CLINT1, CLPP, CLPX, CLTRN, CLYBL, CMBL, CMC1, CMC2, CNDP2, CNN2, CNN3, CNPY2, CNTLN, COA3, COASY, COMT, COPA, COPB1, COPB2, COPE, COPG1, COPG2, COPS4, COPS7A, COPS8, COPZ1, COQ5, COQ7, COQ8A, COQ8B, COQ9, CORO7, COTL1, COX15, COX20, COX5A, COX5B, COX6C, COX7C, CPN2, CPNE1, CPNE3, CPSF2, CPSF6, CPSF7, CPT1A, CPT1B, CPT1C, CPT2, CREG1, CRK, CRKL, CROCC, CRYAB, CRYL1, CRYM, CSAD, CSDE1, CSE1L, CSN2, CSN3, CSRP1, CSRP2, CSTF2, CTH, CTRB1, CTSA, CUBN, CUL1, CUL4A, CUL5, CUTC, CYB5A, CYB5B, CYCS, CYGB, CYP21A2, DAB2, DAD1, DAO, DBNL, DCPS, DCTN1, DCTN2, DCXR, DDAH1, DDAH2, DDB1, DDC, DDI2, DDOST, DDX1, DDX17, DDX3X, DDX5, DDX6, DECR1, DECR2, DEK, DERA, DERL1, DHFR, DHRS1, DHRS4, DHX15, DHX9, DLD, DLG1, DNAJC19, DNM1L, DNM2, DNPEP, DOCK7, DOCK8, DOLK, DPEP1, DPP3, DPP4, DPP7, DPY30, DPYS, DSG4, DUS3L, EBP, ECH1, ECI1, ECI2, ECPAS, ECSIT, EEA1, EEF1A1, EEF1B2, EEF1D, EEF1G, EEF2, EEFSEC, EFR3A, EGF, EHD1, EHD2, EHD3, EHD4, EIF1, EIF3A, EIF3C, EIF3D, EIF3E, EIF3F, EIF3H, EIF3I, EIF3K, EIF3L, EIF3M, ELAVL1, ELOB, ELOC, EMC2, EMC3, ENPP3, EPCAM, ERAP1, ERBIN, ERH, ERP29, ERP44, ERVMER34-1, ESYT1, ETFA, ETFB, ETHE1, EWSR1, EXOC1, EXOC4, FAAH, FABP4, FABP5, FADD, FAF2, FAHD1, FARP1, FAS, FAT3, FBXW11, FCSK, FDX1, FERMT3, FETUB, FGGY, FHIT, FHL1, FHL2, FIS1, FKBP2, FKBP3, FKBP4, FKBP8, FLII, FLNA, FLNB, FLOT1, FMO1, FMO2, FMO4, FMO5, FMR1, FN1, FOLH1, FRMD8, FTCD, FUS, FUT9, FXR1, G3BP1, G3BP2, G6PC1, G6PD, GAK, GALC, GALK1, GALM, GALNS, GAMT, GANAB, GANC, GAS2, GATM, GBP1, GBP2, GCAT, GCDH, GCN1, GCSH, GFM1, GFPT1, GGT1, GHITM, GIPC2, GIT1, GLB1L, GLDC, GLOD4, GLOD5, GLRX3, GLRX5, GLYAT, GLYR1, GMDS, GMFB, GMPPB, GMPR, GNA11, GNA13, GNAI1, GNAI2, GNAI3, GNAQ, GNAS, GNPAT, GNS, GPD1L, GPD2, GPHN, GPM6A, GPX1, GPX3, GPX4, GRHPR, GRIK1, GRM1, GSPT2, GSTA1, GSTA3, GSTA4, GSTK1, GSTM1, GSTM2, GSTM5, GSTO1, GSTP1, GSTT1, GSTT2, GSTZ1, GSX1, H1-0, H2AJ, H2AX, H2AZ2, HACD2, HACL1, HADHA, HADHB, HAGH, HAO2, HAX1, HDDC3, HDGF, HDHD2, HDHD3, HDHD5, HEBP1, HEXB, HGD, HGSNAT, HIBCH, HIGD2A, HINT1, HINT2, HK1, HK3, HM13, HMGB1, HMGB2, HMGCL, HMGN1, HMGN2, HMOX1, HNRNPC, HNRNPD, HNRNPF, HNRNPK, HNRNPL, HNRNPM, HNRNPU, HOGA1, HOOK3, HPD, HPRT1, HRG, HSD17B10, HSDL2, HSPA9, HSPB1, HSPB8, HTRA2, HTT, HUWE1, HYI, HYKK, HYOU1, IAH1, ICMT, IDE, IDH3A, IDI1, ILK, IMPA1, IMPA2, INMT, IPO5, IPO9, IRGM, ISOC1, IST1, ISYNA1, ITIH1, ITIH2, ITIH3, ITIH4, ITPA, ITSN1, IVD, JCHAIN, KCMF1, KDM1A, KHK, KHSRP, KIF3A, KIF3B, KIF5B, KIFAP3, KLC4, KLK1, KMO, KNG1, KPNB1, KYAT3, LACTB, LAD1, LAMA5, LAMB1, LAMB2, LAMC1, LAMP1, LAMP2, LASP1, LBR, LCN2, LCP1, LDHA, LDHB, LDHD, LETM1, LGMN, LIFR, LIMA1, LIN7C, LMAN1, LMAN2, LMNA, LMNB1, LMNB2, LMOD3, LPP, LRBA, LRP2, LRRC1, LSM2, LSM7, LSM8, LUM, LYRM4, LZIC, MACF1, MAP2, MAT2B, MATR3, MAVS, MBL2, MBOAT7, MCAT, MCCC1, MCCC2, MCEE, MCL1, MCU, MCUR1, MECP2, MECR, MED25, MEMO1, MEP1A, MEP1B, MICOS13, MIF, MIOX, MLEC, MMAA, MOCS3, MOGS, MPC1, MPC2, MPI, MPV17, MRI1, MRS2, MSI2, MSRA, MSRB2, MT-ATP8, MT-CO1, MT-CO2, MT-CO3, MT-CYB, MTAP, MTCH1, MTCH2, MTDH, MTFP1, MTHFS, MTMR3, MTOR, MTPN, MTX1, MTX2, MVP, MYG1, MYH10, MYH11, MYH14, MYH9, MYL1, MYL6, MYL9, MYLK, MYO19, MYO1B, MYO1C, MYO1D, MYO5B, MYO6, MYO7B, NACA, NAGA, NAGK, NAMPT, NAPSA, NAT8, NCEH1, NCKAP1, NCLN, NDRG1, NDRG2, NEDD4, NEDD8, NEURL1, NFS1, NID1, NID2, NINJ1, NIT1, NIT2, NME1, NME2, NMT1, NOMO1, NONO, NOP58, NPL, NPM1, NQO1, NQO2, NSDHL, NSF, NT5C, NUBPL, NUCB1, NUDC, NUDT21, NUMA1, NUP93, NUTF2, OAT, OLA1, OPA1, OPA3, OPLAH, ORM1, OSGEP, OSTF1, OTUB1, OXSM, OXSR1, P4HB, PA2G4, PABPC1, PAFAH1B1, PAK2, PALM2AKAP2, PAM16, PARK7, PARVA, PARVB, PAWR, PCBP1, PCBP2, PCCA, PCCB, PDCD5, PDCD6, PDE12, PDIA3, PDIA4, PDIA6, PDK1, PDK2, PDK3, PDS5B, PDXK, PEA15, PEBP1, PECR, PEPD, PEX10, PEX14, PFDN5, PGAM1, PGAM2, PGK1, PGM1, PGM2, PGM3, PGP, PGS1, PHB1, PHB2, PHGDH, PHPT1, PHYH, PI4KA, PIGU, PIMREG, PIN1, PKP4, PLCB1, PLCB3, PLEC, PLEK, PLP2, PLPP1, PLVAP, PMPCB, PNKP, PNPO, PNPT1, PODXL, PON1, PPCS, PPIA, PPIB, PPIC, PPID, PPIF, PPM1B, PPM1G, PPP1CA, PPP1CB, PPP1R12A, PPP1R3A, PPP2R1A, PPP5C, PPP6R3, PPT1, PRDX1, PRDX2, PRDX3, PRDX4, PRDX5, PRDX6, PRELP, PREP, PRG4, PROM1, PRPF19, PRPS1, PRRC1, PSIP1, PSMD1, PSMD2, PSMD3, PSMD5, PSMD6, PSMD7, PSMD8, PSME1, PSME2, PTBP1, PTBP3, PTCD3, PTER, PTGES2, PTGR1, PTGR2, PTGR3, PTH2, PTMA, PTMS, PTPA, PTS, PUF60, PURA, PXMP2, PXMP4, PYGB, PYGL, PYGM, PZP, QDPR, QSOX1, RAB10, RAB14, RAB17, RAB18, RAB1A, RAB1B, RAB21, RAB2A, RAB35, RAB5A, RAB5B, RAB5C, RAB6A, RAB7A, RAB8A, RAB8B, RABL6, RAC1, RACK1, RALA, RAN, RAP1B, RBBP4, RBBP7, RBBP9, RBM25, RBM3, RBM39, RBM47, RDH14, REEP5, RENBP, RER1, RFK, RGN, RGS11, RHBG, RHOA, RHOC, RIDA, RMDN3, RMND1, RPL14, RPN1, RPN2, RRAGC, RRAS2, RRBP1, RSU1, RTCB, RTN3, RTN4, RTRAF, RUFY3, S100A6, S100G, SAA1, SAA2, SACM1L, SAE1, SAFB, SAMM50, SAR1A, SAR1B, SARDH, SARNP, SAT2, SBDS, SCFD2, SCLY, SCN2A, SCP2, SCPEP1, SCRN2, SDHA, SDHB, SEC13, SELENOO, SELENOP, SELENOT, SENP8, SEPHS2, SERPINA10, SERPINF2, SET, SF3B1, SF3B3, SF3B6, SFPQ, SFXN1, SFXN2, SFXN3, SFXN5, SGK2, SGTA, SKAP2, SKIC8, SKP1, SLC25A10, SLC25A15, SLC25A19, SLC25A6, SLC30A9, SLC33A1, SLC44A2, SLIRP, SMAP1, SMG7, SMIM1, SMPDL3A, SND1, SNF8, SNRPD1, SNRPD3, SNX1, SNX12, SNX17, SNX18, SNX2, SNX3, SNX4, SNX5, SNX6, SNX8, SON, SPAG1, SPAG9, SPG7, SPTA1, SPTBN1, SQOR, SRP54, SRP68, SRPRA, SRRT, SRSF1, SRSF2, SRSF3, SRSF4, SRSF7, SSBP1, SSRP1, STAT3, STIP1, STOM, STRAP, STT3A, STT3B, STX12, STX17, STX3, STX7, SULT1C2, SUMO2, SUOX, SURF4, SUSD2, SYK, SYNC, SYNE2, SYNM, SYPL1, TACC1, TACO1, TAP2, TAPBP, TBCA, TBCB, TCEA1, TECR, TFAM, TGM1, TGM2, THAP4, THRB, TIMM10, TIMM13, TIMM21, TIMM23, TIMM44, TIMM50, TKFC, TKT, TLN1, TLN2, TMCO1, TMED2, TMED4, TMED9, TMLHE, TMOD3, TMX1, TMX3, TOM1, TOMM20, TOMM22, TOMM40, TOMM6, TOMM7, TOP2B, TPD52, TPD52L2, TPK1, TPM1, TPM3, TPM4, TPMT, TPP1, TPP2, TPR, TPT1, TRA2B, TRAP1, TREH, TRIM28, TRIP6, TSFM, TSNAX, TSPO, TTC36, TTC38, TUFM, TWF1, TXNL1, TXNRD1, TXNRD2, TYRP1, U2AF1, U2AF2, UAP1, UBA1, UBA5, UBE2N, UBR4, UBXN1, UCHL3, UFC1, UFD1, UFM1, UGDH, UMPS, UQCC2, UQCR10, UQCR11, UQCRB, UQCRC1, UQCRC2, UQCRH, UQCRQ, USH1C, USO1, USP9X, UTP20, VAC14, VAMP8, VAPA, VAPB, VAT1, VBP1, VCL, VDAC1, VDAC2, VDAC3, VNN1, VPS29, VPS35, VPS4B, VPS51, VPS52, VPS53, VSX2, VTI1B, VWA8, WASF2, WASF3, WDR1, WDR7, XDH, XPO1, XRN2, XYLB, YKT6, ZMPSTE24, ZW10, ZYX

Column: jci-134-165836-s096.xlsx-ANOVA_Significant_660_proteins-Unnamed_4
Genes (335): AACS, AADAT, AASS, ABCB7, ABCB8, ACAD9, ACADS, ACAT1, ACOT2, ACOX1, ACOX2, ACOX3, ACSF3, ACSL1, ACSM3, ACSS2, ACTN1, ACY1, ACY3, ADH1A, AGPS, AGRN, AHSG, ALDH5A1, AMACR, ANK3, ANXA11, ANXA5, ANXA6, AP1B1, AP1G1, AP2M1, AP3B1, APEH, API5, APOA4, APOC1, APOE, ARF1, ARPC3, ARPC4, ARPC5, AS3MT, ASAH1, ATOX1, ATP5ME, BCAT2, BDH2, BHMT, BPNT1, BTF3, CAMP, CAND1, CAP1, CAPG, CAPZB, CBR1, CBS, CD36, CD46, CDC37, CDHR5, CLIC1, CLIC4, CLTRN, CLYBL, CMC1, CNDP2, COASY, COMT, COPG1, COPG2, COPZ1, COQ7, COTL1, COX15, COX20, COX6C, COX7C, CPSF6, CPT1A, CPT2, CSAD, CSN2, CTSA, CUBN, CUL5, CUTC, CYB5A, CYCS, DCXR, DDAH1, DDAH2, DDC, DDOST, DDX5, DERL1, DHFR, DHX9, DLG1, DNM1L, DNPEP, DPEP1, DPP4, DPY30, EBP, ECSIT, EEF2, EIF3A, EIF3F, EIF3H, EPCAM, ETFA, ETFB, FAAH, FAS, FDX1, FIS1, FKBP2, FKBP4, FLNA, FMO1, FMO5, FOLH1, FRMD8, FTCD, FUS, G3BP1, G6PC1, GAS2, GATM, GLDC, GLOD4, GLYAT, GLYR1, GNAI3, GPHN, GPX4, GSPT2, GSTA1, GSTA4, GSTK1, GSTM2, GSTO1, GSTP1, GSTZ1, GSX1, H2AJ, HACD2, HACL1, HADHB, HAGH, HAO2, HIBCH, HIGD2A, HK1, HMGB1, HMGCL, HMOX1, HNRNPM, HNRNPU, HOGA1, HPD, HSD17B10, HSPA9, HTT, HUWE1, HYI, HYKK, HYOU1, IDI1, ILK, INMT, IPO5, ISOC1, ITIH2, ITSN1, IVD, KIF5B, KNG1, KPNB1, KYAT3, LACTB, LAMP2, LDHA, LDHB, LDHD, LIFR, LIN7C, LMNA, LMNB1, LMOD3, LRBA, LRP2, MAT2B, MCAT, MCCC1, MECR, MEP1A, MICOS13, MIOX, MPV17, MSRA, MT-ATP8, MTCH2, MTPN, MTX2, MVP, MYH14, MYL6, MYL9, MYLK, MYO6, NEURL1, NFS1, NID1, NIT1, NME1, NME2, NONO, NPL, NPM1, NSDHL, NT5C, NUDT21, NUP93, OAT, OLA1, OPA3, OPLAH, ORM1, OSGEP, P4HB, PAM16, PARK7, PCCA, PDCD6, PDK3, PDXK, PEA15, PECR, PEX14, PGK1, PGM1, PGP, PLVAP, PPIB, PPIC, PPT1, PREP, PSMD1, PSMD2, PSMD3, PSMD5, PSMD7, PTER, PTGR2, PTGR3, PTMA, PTPA, PTS, PYGB, PZP, RAB17, RAB18, RAB1B, RAB6A, RALA, RBM3, RMDN3, RPL14, RSU1, S100A6, SAA1, SACM1L, SAMM50, SCFD2, SCN2A, SCP2, SCPEP1, SERPINF2, SET, SF3B1, SFXN1, SFXN3, SFXN5, SKIC8, SLC25A15, SLC33A1, SLIRP, SMG7, SMIM1, SND1, SNRPD1, SNRPD3, SNX18, SNX2, SPAG1, SQOR, SRP68, SRSF3, SRSF7, SSBP1, SUOX, SURF4, SUSD2, SYNC, TACC1, TECR, THRB, TKFC, TLN1, TLN2, TOMM20, TPP1, TRAP1, TSPO, TTC38, TWF1, TXNL1, U2AF2, UBA1, UBXN1, UMPS, UQCRB, VAPA, VAPB, VCL, VDAC2, VNN1, VPS35, VPS4B, VPS51, VWA8, XYLB

Column: jci-134-165836-s097.xlsx-Phosphoproteins_Sig_p_0_05-T_Entry
Genes (316): AADAT, AAK1, ABCF1, ABI1, ACADL, ACE, ACLY, ACOT1, ACOX3, ACSS2, ADCY6, ADD1, ADHFE1, AGFG1, AGPS, AHSG, AIMP2, AKAP1, AKTIP, ALDOA, ALDOB, ANK1, ANK2, ANK3, AP3B1, AP3D1, APEH, APEX1, API5, AQP1, AQP2, ARAF, ARFGEF2, ARRB1, ATAD1, ATG4B, ATRX, AUP1, BAD, BNIP3, BRAF, BRD3, BSND, BSPRY, BTAF1, CASC3, CASP8, CCAR2, CCDC6, CCNK, CCNY, CDC37, CDC42EP1, CDHR5, CGNL1, CHD4, CKLF, CLCC1, CLMN, COMT, COPA, COQ9, CRYL1, CSTF3, CWC22, DBR1, DCAF8, DDX21, DDX42, DDX46, DNM1L, DNM2, DTNB, DXO, EEF1B2, EEF1D, EHD2, EIF3B, EIF3C, EIF3G, EPS15, ETHE1, EVA1A, FAF1, FARP2, FCHO2, FHOD1, FLNA, FLNB, FN1, FOLH1, G3BP1, GAS2, GFPT1, GNL1, GP1BA, GPHN, GPKOW, GSK3B, HACD3, HAO2, HCFC1, HDAC1, HDAC2, HDGF, HERC2, HGD, HINT2, HM13, HMGA1, HMGN1, HNF1A, HNRNPC, HNRNPD, HNRNPK, HNRNPU, HSPB1, HUWE1, HYKK, IGF2R, ILF3, IRF3, ISYNA1, ITIH2, ITSN1, ITSN2, IVNS1ABP, JUND, KHSRP, KIF12, LAD1, LARP1, LAT2, LEMD2, LEO1, LIMA1, LMNA, LMOD1, LRBA, LRP2, LSP1, LUZP1, LZTS3, MACF1, MAP1B, MAP1S, MAP4, MAPT, MATR3, MAVS, MECP2, MIEF1, MPRIP, MTA1, MYH11, MYH9, MYO7B, NCOA5, NCOA7, NDRG1, NDRG2, NEDD4, NIPBL, NKAPL, NOP56, NOP58, NPM1, NUCKS1, NUFIP2, NUMA1, NUP93, OPLAH, OSBP, OSTF1, OXSR1, PA2G4, PABPN1, PAK2, PAK4, PALLD, PALM2AKAP2, PARVA, PATJ, PCBP1, PCCA, PDCD5, PDCL3, PDE4C, PDIA6, PDPK1, PDS5B, PEA15, PEX1, PGAM1, PGK1, PKP4, PLVAP, PML, PNPO, PPIG, PPIL4, PPP1R2, PPP6R1, PPP6R3, PSMD1, PSMF1, PTBP3, PTK2, PTMS, PTPRC, PUM2, PURB, RABL6, RALY, RBBP6, RBM10, RBM14, RBM15, RBM17, RBM26, RBM39, RBP2, RCC1, REPS2, RERE, RGL3, RIPK1, RMDN3, RRAS2, RRBP1, RTN4, SAFB, SCN2A, SCRN2, SELENOO, SFR1, SGPP1, SGTA, SIPA1, SKP1, SLC2A4, SLC33A1, SLC43A2, SLC51A, SLIRP, SLK, SLTM, SNTA1, SNTB1, SNTB2, SNW1, SON, SPAG1, SPAG9, SPTBN1, SRP14, SRRM1, SRRM2, SRRT, SRSF1, SRSF2, SRSF3, SRSF4, SRSF6, SSRP1, STIM1, STK24, STK39, STRN3, STRN4, STT3B, STX4, STX7, SUDS3, SUMO1, SVIL, SYNPO, SYNRG, SZRD1, TACC2, TAF12, TCEA1, TGM1, THOC2, TJP2, TJP3, TLN1, TMX1, TNS2, TOMM22, TOP2B, TP53BP2, TPD52L2, TPMT, TPPP, TPR, TPRN, TRA2B, TRIM28, TRIP12, TWF1, U2AF2, UBL7, UBR4, UQCRC1, USO1, USP9X, VAMP4, VASP, VCL, WASL, WDR77, WIPI2, XRN2, YAP1, ZYX
